Paper: PMC7595096
Gene lists read by software from the paper's tables and supplementary files (Rummagene). Names were converted to human gene symbols, whatever the organism studied; row order is not kept.

Column: 41598_2020_75537_MOESM3_ESM.xls-Axon_guidance_signaling-2000-2019_QIAGEN_All_rights_reserved
Caption: signaling (Z score = 0.577) and ERK/MAPK signaling (Z sore = 0.943) (Supplementary Dataset **2**)  Supplementary Information 3
Genes (50): ABLIM1, ABLIM2, ABLIM3, ADAM12, ADAMTS1, ADAMTS17, ADAMTS2, ADAMTS20, BAIAP2, BMP5, BMP6, EPHB3, ERBB2, FGFR1, FGFR2, FGFR3, FGFR4, FZD1, FZD2, FZD8, GAB1, GLI3, GNA14, GNAZ, GNG4, IGF1, KCNJ12, LRRC4C, MMP14, NGFR, NRP1, NRP2, NTF3, NTN4, NTNG2, PAK6, PLCL2, PLXND1, PRKCA, PRKCB, PRKD1, ROBO1, SEMA4D, SEMA6A, SEMA6B, SLIT2, SLIT3, WNT11, WNT3, WNT7B
